Paper: PMC10769314
Source: Rummagene, which extracts columns of genes from supplementary tables. Genes are given as human symbols even where the study used another organism, and not in the table's order.

Column: NIHMS1954782-supplement-9.xlsx-Table_S7A-Table_S7A_Hippocampal_relative_gene_expression_from_post-KD_and_pre-KD_recipient_mice
Caption: differentially expressed genes (DEGs) that were seen in post-KD samples relative to pre-KD controls (**Table S7A**)
Genes (490): TDO2 CTBS IQSEC3 DNA2 TMEM184B NDUFB9 ZFYVE27 ZWILCH NHLRC1 RPRD2 SCG5 NAB1 RTN4R IPO4 AKAP8 HAUS8 SVIL ENTPD2 MATN4 UBALD1 ITGA2B SRM LMO3 ARHGAP17 ZMYM2 PCM1 BRI3BP XRCC3 POU3F1 PRAF2 CFAP20 BRK1 CWC22 FAN1 BTG1 CRYBG1 CCNQ DDC CYP51A1 FBRS ZBTB8A NIT2 ATG4A UFD1 CDR2L ITIH3 ADARB2 NT5C3A SOCS3 TMEM237 SIN3B LSM14A CSNK1E PXK CENPU PCED1A TXNDC9 LRRFIP2 SRGAP2 PAFAH1B3 RNF213 MOCOS ABCC9 FOXF2 FAM13B SSH1 RALGPS2 FLT4 AFG2A PCNP ELP1 ZNF394 CHRNA7 DAGLB TEX261 NUTF2 SLC26A7 GPR17 RPS10 SYT3 PICALM LOXL3 FOXO1 SH3RF2 RBM25 SNX5 SMAD3 GON7 FAABTP RPH3AL CENATAC CLEC3B RGMB SGSM1 REPIN1 SNAP29 TSACC DNAJC25 GFRA1 KCNMA1 DNAJB2 MYL4 GEMIN7 REM2 GSTT2 ARHGAP21 ZBTB34 SLFN5 UBE2F XYLT2 PICK1 TMEM114 SH3PXD2A PPP1R1B LAMB1 GABRB2 GALE CHORDC1 LRRC56 PSMA4 SNX33 KCNK4 SDHB DYNC1H1 DDX55 FXN IZUMO4 HACD1 CACNA1A HMGA2 UNC50 ASXL2 RAMP2 CTSK GSTP1 HSPA12A BLOC1S1 GRAMD1B ABCB10 GET4 NSRP1 RABGAP1L ZBBX CHODL ATP6V1H ROM1 ATP5PO SWAP70 SLC16A11 ATL3 ATP5MF LARP1 MOB3C UNC5A B3GNT8 BHLHA9 MSC COMMD1 OLIG1 SMU1 CSTPP1 MYO5B LRRN3 MEX3B MTIF2 PROX1 DNAJC10 ATF4 AGFG2 NUP133 TRMT2B ATXN2L RYK FAM107A CAMK2N2 SLC16A9 PNN ARHGEF28 L3MBTL3 NSMCE2 ZSWIM4 MLLT11 C1QL2 METTL13 EPHB2 CERS4 CYB561 GSTO1 ARHGAP8 ERGIC3 NLE1 POFUT3 DPEP1 ATP6V1D LONP2 CTSB RBFOX2 TAL1 KIF1C CYP4X1 ZDHHC13 MYO1E SEMA3E TSTD1 SPRYD3 PPP1R12A CCM2 PROSER1 STMN4 THBS3 GYG1 MCAM NEFL NDST1 CAPRIN1 PFKFB4 PCSK7 TRO NDOR1 LAMA5 UTRN PTOV1 MRO CDC45 SUDS3 RNF5 INO80B FBXO45 NRG1 IL13RA1 CHAC1 GPX2 TXN PRRC2C SEMA6A MMUT MSTO1 CFDP1 ANKRD11 LAMC1 FOXK2 MORN5 EFHD2 TOR3A PKIA MTOR SARDH GNAZ USP51 DARS2 MYH10 GLI2 COX5B MARVELD2 ELP6 PRPS1 NAA40 AP3M2 CENPH RSAD1 TAF9B TAGAP SANBR CELSR3 SDCBP2 MYL9 ATL2 UNC79 SHANK3 SYNCRIP ZDBF2 ANO3 ELOA SLC5A3 ATF2 FUBP1 SCN2B ITPR3 TPPP CENPS CCDC184 KCNQ3 BMI1 CRH NRG3 RUNX1T1 RNF14 SYNE2 TBC1D24 FEM1B GOLGA2 RPS28 TIMM9 CTTNBP2NL CNNM1 ARFIP1 HNMT ANKRD28 DPP8 UBE2R2 KCTD4 ARF6 POLRMT SMG1 SYNC DENND3 HSF4 ATG12 GTF3A CRABP1 EIF3M MAP4K3 KCNB1 RFX3 CAP2 SNTG2 FOXP4 MTTP TXNDC12 SLIT1 SCNM1 FBLN5 PGLS NSUN3 GRAMD1C CSTF3 L1CAM MIER3 WFS1 CALB2 CREG2 GKAP1 DUSP12 KCNC2 NR4A3 DPYSL3 NRBP1 ABHD11 OGFOD3 EP300 RGS8 NACC2 TGFB1I1 FBXO8 OGA MTMR1 ABI3 STAP2 NTN4 ANKRD10 CTNNAL1 TIMM23 ARHGAP25 ARB2A GREM1 ARMC1 FAM185A SEC11C NR1H2 MBTD1 TMEM65 FAM107B UBE4B SMARCD1 KLC3 MOG SPON1 DMXL2 CALHM5 FAHD2A AP2M1 PPIL6 BTBD17 CELF5 EIF2AK3 MRPL54 GRK6 PDXK NSUN7 UFSP1 HIPK3 USP34 N4BP3 ST3GAL2 RETREG1 SNAI1 MAP7 EGLN2 FAM222A TPK1 DOCK4 TMEM69 EFR3A INO80D MPG TINF2 RWDD3 TBX2 IREB2 RSKR NEBL RPL21 MRPS18A ACADVL ALG2 SYT15 CAPRIN2 SGPL1 RBMXL1 BMPR1B NASP LINS1 GSK3A SH3GL3 PIK3R5 KCNH5 TMEM178B RPL9 MPV17L PIERCE1 CDK5RAP1 IRF8 HARS1 CLDN12 GPAT3 CNPY2 CUL4B CD276 CCDC136 WNK1 ATP23 CFL2 PCDHB16 DDX6 GFPT1 SLITRK4 TRIM8 MYH9 COPZ2 KDM6A JAM2 BAZ1B MAGEH1 OCLN TDRD5 RAB5IF IKZF1 PSME3IP1 MNS1 PDE11A EZH1 ACTN4 TOM1L2 CEPT1 MYB PABPC4L SEPTIN3 CMYA5 STOML1 METTL18 DPH2 RFX4 ING1 INAVA GLMN SYPL2 CELF6 LHFPL4 KCNB2 TBC1D9 AOX1 TPCN1 TIMCC PTN CDH4 TGS1 TRPC7 ARCN1 BRIX1 KLHL24 PSD USP4 TNRC18 TENT5A PHIP SLC12A4 FBXO34 ALKBH4 SLC6A1 ARHGAP39

Column: NIHMS1954782-supplement-9.xlsx-Table_S7B-Table_S7B_Frontal_cortex_relative_gene_expression_from_post-KD_and_pre-KD_recipient_mice
Caption: differentially expressed genes (DEGs) that were seen in post-KD samples relative to pre-KD controls (**Table S7A**)
Genes (594): USP4 UTP25 DGKG KIF3C AMDHD2 FRRS1 GOLGA1 ZMAT4 SESN3 GAS2 FRYL RTRAF TACO1 CCDC13 UTY DHX8 NFAM1 ZFHX2 BRINP2 CLN8 PCBP4 AUP1 KCNIP2 PHF2 MYD88 HCK AUTS2 OPRD1 MANF NFIC PPP1R14B SNAPC2 WDR13 AKAP8 NRM KDM5D RPL10 EIF1AD ECHDC2 CXXC1 ATP1A2 GASK1B NFATC2IP PPP2R3A HIF3A DLD UBASH3B CXCL16 SAR1B UFSP2 MTMR2 PPARGC1A HERC2 POP1 NOL4 FAM241B ACKR1 GABBR2 HYCC2 ZXDB COMMD6 TTC13 SPATA2L IVNS1ABP RDH14 COL8A2 NBEA SULT2B1 KCNAB2 GTF2B SPHKAP TIMP2 NFATC3 PDE10A EME2 CRACDL MAPK15 PALS2 AHCYL2 DOHH KIF9 DYRK3 INTS14 PEDS1 KLC4 FAM241A AP2S1 CUL5 RAP2B SRSF7 CAMK2B STK32B BAG1 HDLBP TBC1D9B SCP2 PAPSS1 CLDN15 DYNLT3 CRACD POLE3 CGRRF1 USP24 CAVIN2 SON RFNG FAM135A EPN3 CASP9 PTMS ZKSCAN1 UBE2J2 ATF7 SIAE FGGY CRAT JMY UBE2V1 PCNX1 UBE2E2 TRO TMEM167A QTMAN XRN1 GREB1 ADCY6 ITPA VAMP8 LGALS1 AK1 BIN3 POU6F2 PLEKHJ1 WDR33 KAZALD1 RNF152 NRG2 ZC3HAV1 NPDC1 MYBL1 IFT38 DMRTA2 TRERF1 COG4 SCN8A PCLO IGSF10 LIPG POMK DNAJA2 ANKRD11 NUP50 PPM1F MEGF9 TEX30 CREBZF SLC12A9 PDGFB RGS3 RPGR SHPK HOMEZ HEPH ENO4 CCDC59 RERE STT3B RPS19BP1 GOT2 BNC2 GFOD1 RUNX2 ADAMTS19 CCNT1 FLOT1 PIK3C3 FYCO1 SLC17A5 TMEM191C ARFIP2 NECAP2 HDGFL2 MAEA DAAM2 DLGAP3 SAMD14 PDAP1 MFN1 CHEK1 FRMPD3 FRMD8 UBE2E1 CELSR3 KCNB2 PCMTD1 GGPS1 SEH1L MSL3B GRM2 HEXA PRKD3 TFB1M SGSM1 ITIH5 RPSA FOCAD SCRT2 CARMIL2 PIGM TRPC7 DRC9 ACRBP DRG2 MRPL42 RMI1 RPL5 LRRC1 EXOSC5 TMED10 GPR176 CDK18 ST6GAL1 RNF146 IFNGR2 L3MBTL2 FKTN UEVLD CASTOR1 DCC PCNX2 TRIM62 GJC2 STK4 RFX3 UQCC3 FAM107A RUBCNL CSNK2B RASGRF2 GUCY1B1 SMARCE1 SORCS3 GPT TOX TMEM169 USP6NL DNAJB14 PSMD11 AKAP9 EPHA6 WIPI2 RPL26 RAB2B AGAP3 ARHGAP4 KCNN3 NSUN6 CAMK2G SYK ELAPOR2 ZFP36L2 EGFR CHKB SLC16A2 CCDC167 GPRIN3 POMC MED4 EPB41L4B RAB11FIP2 CRY2 NDUFB7 ATM BLOC1S4 ST6GALNAC2 REEP5 H3C15 LRP11 GMFG TCHH DDX3X RBBP8 BCORL1 GIMAP6 GPR180 EBPL PTPMT1 MT3 ARL3 CASD1 USP51 LTBP4 ASRGL1 FEM1A TOB1 TGS1 SETMAR HOMER2 MANSC1 S100A10 RPL3 CNOT8 ACBD5 MINK1 DYNC1LI1 UNC80 TAF12 OTUD6B ITFG1 PON2 HLF LTA4H ACACA DCTN1 DENND6A SERP1 PIGQ ODF2L PSME4 DDX3Y RACGAP1 CPSF3 SNRNP48 CD47 NHERF1 GIPC1 MRPL18 SP7 UTP14A KCNC2 SCARA3 LIMD2 DPM2 ATP5PD NT5DC3 RHBDL3 SPRYD7 MMADHC PLEKHG1 SLC38A12 HNRNPLL CDON RCN1 ID2 CIAO2B ACLY MIF4GD NISCH GAN ALG3 SLC39A2 ASCL1 IFRD1 SERTAD4 SP3 TCTA GREM1 FAM171A2 WHR1 LPCAT4 KCNK12 RCOR1 RPL27A CNTN1 MED27 ACACB OBI1 SMIM19 SERBP1 EXOSC7 EVA1B GRM3 PHKG1 TRAPPC6A MRI1 CELA1 PRC1 ESF1 HLTF SIAH1 GRIA4 NDUFV2 REXO2 SAMSN1 CAB39L HRK WAPL GALE TNPO3 SLC6A9 MRPL10 KCNC1 ENSA FOXK2 GPR26 POLM NR3C2 PANK1 GPS2 AURKAIP1 B4GALT3 VIP GIGYF1 WASHC4 SARS2 TOR1AIP2 MYB WDR6 ARK2C UBXN1 ECM2 MYOM3 IGLON5 ETFB NAP1L1 ATP6V1D PRPF6 CACNB2 GLRX5 PKNOX1 FUCA2 MRPS24 CCDC22 PDGFA NME5 PARM1 ARHGAP23 CNNM1 CCNJ EIF5 CFL1 NCMAP TTI1 GPAA1 PPFIBP2 PHF10 SLC45A4 SELENOH RSPH1 PES1 HSCB GSTM2 HYLS1 ERCC4 GIGYF2 WTAP GLI3 SPPL3 INSC GOLT1B SLC35F2 DSP SRP72 ACOT7 MAP3K21 SERINC1 EIF2B3 ARHGEF17 FKBP14 BFAR B3GALT5 TBCEL TBC1D30 DENND1A NDUFA12 GOT1 TMEM65 AKAP7 CD200 ADCY7 BCL2L2 GRB10 ELAVL2 NMNAT1 ACOT6 DMKN RPUSD1 GRPEL1 NLGN3 RANBP6 AP1S2 CASC3 GABRA4 USP27X PPP2CB KCNK4 PLPP7 LRRC58 NPC2 DHX36 MYORG ZNF260 AP3M2 NSG2 PCOLCE NQO1 MEX3B SLC6A17 NKD1 ALKBH4 ALDH3B1 JADE1 CORO1C KREMEN1 ZNF394 SSBP2 PSMB8 BMP4 KLF16 MPDZ GYS1 IARS1 USP53 MYRIP ERBB4 FGF14 STXBP2 SEMA5A NHSL2 ASPM EIF4EBP1 SLC6A12 FAM3A MANEA RCAN2 TTC34 PITPNM1 FBXO22 PHLDB1 E4F1 RANBP10 CACFD1 EVL EIF2B2 FUT9 COPS3 UBE2K TRPC5 CHTF8 MRPL30 FADS2 MFSD12 GSDME HSD17B4 CCDC87 YY1 PGPEP1 NSFL1C RNF114 TBR1 COG3 EI24 CREBBP TTC4 LONP2 CEP83 FIS1 RBBP4 PAM16 RBPJ EXOSC10 PSMG3 XIAP RRBP1 C4B UTP14C MYBPC1 TRAPPC2L SLC24A4 CLIC4 KIDINS220 ADCYAP1R1 TRPC4 PCBP2 SRSF6 GNPTAB SPTLC2 NUDCD1 SELPLG F5 XPR1 GTF2E2 SEC22A OLFM1 TAF5L KCTD13 KCNQ3 SSBP4 EPHA4 PROM1 UBR2 PLEKHH1 SHROOM1 OGFOD2
